Gene lists read by software from the paper's tables and supplementary files (Rummagene). Names were converted to human gene symbols, whatever the organism studied; row order is not kept.

Genes (5): AKAP3 APOA1 CABYR DLD SEMG1
Column: 12958_2015_Article_7.pdf-14-Gene

Paper: PMC4383193
